Paper: PMC11245518
Gene lists read by software from the paper's tables and supplementary files (Rummagene). Names were converted to human gene symbols, whatever the organism studied; row order is not kept.

Column: 41419_2024_6885_MOESM1_ESM.pdf-55-ONECUT2
Genes (7): CD44 GAPDH LGR4 ONECUT2 PTPA SOX2 SOX9

Column: 41419_2024_6885_MOESM1_ESM.pdf-359-SYNCRIP
Genes (48): ABHD11 ACSL3 ALG13 ARID1B CPSF2 FMR1 FOXP4 GCC2 GOLGA5 GPC3 HINT2 HM13 KDSR KLHDC2 LAPTM4B LBR MACC1 NCEH1 NECTIN2 NIFK NR2F2 OSER1 PHF3 PLEKHA1 PRKCI RAD21 RANBP2 REST RETREG1 RGP1 RMND5A SAV1 SERINC3 SKAP2 SKIC8 SLC25A33 SMC1A SMCHD1 SRSF10 SSRP1 STAG2 STIP1 STK3 TARDBP TMC5 TOMM40 TRIM28 UBAP1

Column: 41419_2024_6885_MOESM1_ESM.pdf-360-HUWE1
Genes (46): ASAH1 ATP2A2 B4GALT1 BROX C1D C9orf72 CCDC107 CCDC59 CCNT2 CERS6 CNOT7 GMCL1 IDH3B KMT5B LYSET MED13L MIMS2 MOAP1 MT-ND2 NDRG1 NELFCD NFX1 NMI NOC2L PAK4 PRPF40A PRPF6 RBM39 RPP25L SEPTIN2 SERBP1 SMU1 SNRPB2 SOWAHC SRSF6 TASOR2 THUMPD1 TLN1 TMPO TSN USP3 VCP WAC XRN2 YES1 ZNF580

Column: 41419_2024_6885_MOESM1_ESM.pdf-362-CHORDC1
Genes (48): ABI2 ACTR10 ADIPOR2 BMI1 CAB39 CLK3 DCTPP1 DDIT3 DDX24 EHF EXOC5 FOXJ3 FOXP1 GABRB3 GALT GTF2A2 HDAC2 HSD17B12 HSD17B2 ICE2 LENG1 LMAN1 MLEC NONO PAWR PCMTD2 PHF20 PMAIP1 PYGB RALBP1 RAMP1 RSL24D1 SF3B1 SH3RF1 SIGMAR1 SLC25A37 SMC4 SYS1 TCF12 TMED5 TMEM33 TMX2 TOP1 UBE2Z XIAP ZNF217 ZNF280D ZNF587

Column: 41419_2024_6885_MOESM1_ESM.pdf-363-NOP56
Genes (49): ADRM1 APMAP APPL1 CCT4 DCAF13 DFFA DHX9 DNAJC7 FKBP9 GRHPR HSP90AB1 IMP3 KLHL28 KRR1 KRT7 LZIC MTDH NBR1 NDUFB6 NUCLEOLIN ORC4 PGD PIGT PIP5K1B PMEPA1 POLR3E PON2 PRKAA1 PTP4A2 RB1CC1 RBM4 RBM42 SEPTIN10 SERPINA4 SERPINB5 SOX9 STOML2 SYNE2 TGIF1 THRA TMEM165 TMEM175 TSEN34 TTC14 UBE2I UGDH WDR33 YIPF6 ZKSCAN1

Column: 41419_2024_6885_MOESM1_ESM.pdf-364-SLC52A2
Genes (49): ADD3 ARPP19 ATF2 ATP8B1 ATRX BRMS1 CCT2 EFNB1 ETHE1 EXOSC10 GCNT3 GLOD4 GMFB GPRC5C HNRNPF HOXB8 HP1BP3 HSPBP1 IRF2BP2 ISG20L2 ITGB1 KCNK15 KIF1B LYPD2 LYPLA1 MANBAL MT-ND4 NECTIN3 NKAP NUFIP2 POLD3 PRKCA PRR15L PRSS3 PTGES3 RAB22A RBM17 RNF38 SELENOS SRSF1 TBC1D15 UBIAD1 UNC13B VMA21 VPS13C YEATS4 ZCCHC7 ZNF518A ZNF787

Column: 41419_2024_6885_MOESM1_ESM.pdf-367-ZNRD2
Genes (49): ARL4A ASH1L BAG1 BUB3 BUD31 CBFA2T2 CCDC47 CCT3 CEBPG CHTOP CLCN6 CREB3 CRLS1 DDX54 DMBT1 FOXC1 GLS HOXB9 IRF3 LRRC1 LY6E MBOAT7 MED19 MOB1A NARS1 NBDY NEDD9 PAM16 PHB2 PPHLN1 PPP4R3A PSMD14 PTPRK PWP1 RAB6A SEMA3C SFT2D1 SH2D4A SLC1A5 SLC60A1 TEX261 TIMM9 TMEM147 TNFRSF21 UBA2 UHMK1 YIF1A ZNF655 ZNF768

Column: 41419_2024_6885_MOESM1_ESM.pdf-370-FUS
Genes (49): AIMP1 ARL5B BOD1L1 BRIX1 BSCL2 CALU CCN2 CDK12 CENPS CHKA CHMP5 CHRAC1 CORO1B DLD FAM204A FIP1L1 G3BP1 GSTM4 IDI1 IDUA IQGAP1 KLHL23 KRAS LTBP3 MAN1A2 MIEN1 MRPS5 MTHFD2 MTMR11 MTPN MUC5B OAT PCK1 PFDN4 POLR2I PRDX3 RAB21 RBM26 RUVBL1 SHARPIN SMAD5 TCOF1 THEM6 TIA1 UBR5 UQCC3 VMP1 XRRA1 ZNF638

Column: 41419_2024_6885_MOESM1_ESM.pdf-372-EPRS
Genes (49): ABI1 ANAPC5 AP2B1 ARF6 ATP5ME B3GNT7 CHD2 CITED4 COMMD4 COMMD7 DEPTOR DERA FOXQ1 GFPT1 GRB7 H2AC25 HNRNPU IER3IP1 KLF7 KRCC1 KRIT1 LSM14A MT-ND6 NDUFS8 NFE2L3 NOP58 PAICS PAIP1 PHB1 PLEKHB2 PPP1R15A PSMD12 RBCK1 RPP21 SLAIN2 SLC39A14 SRF SSU72 STEAP2 STT3A SUMO1 TACC1 TGOLN2 TIMM50 TSPAN3 TUFT1 UBC ZC3H12A ZNF326

Column: 41419_2024_6885_MOESM1_ESM.pdf-373-CPM
Genes (48): ADAR AZIN1 BAG6 BNIP2 CHD4 CILK1 FAT1 GNL3 HEXA HIKESHI HSD17B8 HSPA1A HSPA1B IFNGR1 IFRD1 ITGA6 LGALS3 LPIN2 LPP LRPAP1 MAP3K2 MAVS MFN2 MTCH1 MTX1 MYC NHSL3 PNN POLR2H PRMT1 PRRC2C RAB11FIP2 RAB2A RBMX RIN2 RND1 RSL1D1 SERINC1 SFSWAP TCP1 TFAM TFRC TMEM123 TPPP3 TUT4 TXNRD1 UACA VIL1

Column: 41419_2024_6885_MOESM1_ESM.pdf-374-LARP1
Genes (48): AHSA1 ANXA2 BCL10 BNIP5 C6orf89 CDKN2AIP CFLAR CYC1 CYTH2 DNAJC1 ECHS1 EFNA1 EPHB2 F11R GLRX5 GPN3 GSPT1 HIC2 HSP90B1 ID1 LUC7L MRPL20 MRPL35 NDFIP2 NDUFAB1 PGK1 POLR2M PPIB PSMA5 RBPMS RPA3 RRN3 RSBN1L SERTAD2 SLK SPTBN1 THRAP3 TIPARP TM4SF1 TRIB1 TSFM UBR3 VEGFA VEGFB WAPL WTAP XRCC5 ZFAND2A

Column: 41419_2024_6885_MOESM1_ESM.pdf-375-COA4
Genes (47): ABHD16A AK6 AKAP13 ARL14 BACH1 BRAF CCT7 CLDN7 DYNLRB1 ENY2 GLRX2 GLYCTK HIF1A IDH1 IDS IGFBP2 KHDRBS1 KMT2A KRT17 LLGL2 LTAP1 MAD2L2 MSMB MTHFD1 NAP1L1 NR1D1 PDAP1 PLPP2 PPP1CA PSMD7 PTGES2 RND3 RSRC2 SEL1L3 SLPI SNF8 SPON2 SRRM2 ST3GAL1 SUPT4H1 TCEA1 TGM2 TMEM41A UBE2Q1 VRK1 WHAMM ZNF511

Column: 41419_2024_6885_MOESM1_ESM.pdf-377-MORF4L1
Genes (48): AKAP9 ANXA4 AREG BANF1 BRD2 CCL20 CEBPD CLINT1 DYNC1H1 EIF3I EIF4A2 FGFR1OP2 GATM GDA GOLGB1 HBEGF HILPDA HSPA5 ITPA KDELR1 KMT2E LAD1 LGMN MT-ATP6 MYLIP NDUFA12 NPC1 PRSS33 PSMA4 PTMS RBBP4 RPL23 RPS21 SARAF SDF2L1 SF3B2 SLC2A4RG SNRPB SOX4 SRSF4 ST13 SUCLG1 TAOK1 TMED3 TNRC6B TRAF4 TRIM31 ZFP36L1

Column: 41419_2024_6885_MOESM1_ESM.pdf-378-AKR1C1
Genes (47): ACADM ALDH2 AQP1 ARL6IP1 C1QBP CHMP2A DNAJB4 ENO1 ERBB2 EWSR1 FBXO2 FBXO6 GABRP GCNT1 GDF15 GPRC5A HNRNPD KLF6 LGALS4 LSR MET MRPL24 MT-ND4L MTHFR NDUFS5 NFKB2 OAS1 PSMB3 PSMD11 PTPMT1 RAB10 RPLP1 RTRAF RYBP SFRP5 SKIL SLC12A7 SOD2 SREK1IP1 SRSF3 STAT3 SYPL1 TIMP1 TMEM238 TNFSF15 VSIG10 ZMAT1

Column: 41419_2024_6885_MOESM1_ESM.pdf-379-TMEM50A
Genes (47): ANKRD17 AQP3 B2M BRI3 C2CD4B CD164 CD47 CDC42 DNAJB1 DSTN EIF1AX EPHA2 ERP29 ERRFI1 FBXO44 GTF2I H3-3A HES1 HNRNPC HNRNPK KLK8 MAFF MAL2 MANF MARCKSL1 MUC5AC MZT2B NFKBIA NFKBIZ PDIA3 POF1B PPP1R14B PRSS1 PRSS8 RAN RCAN1 RPS16 RPS17 RPS20 S100A4 SELENOP SPCS2 TENT5A TNFRSF12A TSPAN8 ZBTB20 ZFAND2B

Column: 41419_2024_6885_MOESM1_ESM.pdf-381-PRDX1
Genes (49): ABHD12 ABHD17B AHCYL2 ANXA10 ARF3 BAK1 CLDN15 CLDN18 COL1A1 CXCL3 CYBRD1 DENND2B DGAT1 F2RL1 FAM3B FOLR1 GSTA1 GUCD1 HMGB1 HSP90AA1 HSPA8 ICA1 IER3 ITM2C KIAA0319L MPC2 MUC3A MYDGF MYL12B PARP14 PDCD10 PRSS2 RFXANK RPS6 SAFB2 SERPINA1 SFN SH3BGRL3 SIGIRR SLC40A1 SNX9 SOSTDC1 TFF2 TNFAIP1 UGT2B15 ZDHHC12 ZDHHC3 ZFP36 ZSWIM6

Column: 41419_2024_6885_MOESM1_ESM.pdf-383-CSRP1
Genes (48): AFF4 AHI1 AP3B1 CCDC186 CDC42BPA CDK16 CDKN2A CNN2 COPS9 CTSD DCTD DOP1B EHD1 FLII GSN GTF2E2 HLA-A HPS5 HSPG2 LGALS1 LYPLA2 MED24 MGST1 MICOS13 MRPL12 MSLN MT-CO2 MT1M NDUFV2 OASL PACSIN2 PNPLA2 RGS10 RNF167 RNPEP RPL13 RPL35 SAA2 SCOC SLC67A1 SLC6A19 SPAG16 STXBP2 SURF4 SYTL2 TM4SF5 UBL3 VOPP1

Column: 41419_2024_6885_MOESM1_ESM.pdf-386-CAP1
Genes (48): ACE2 ACOT11 AKR1B10 ALDH18A1 ANKRD12 ATP10B ATP6V0D1 BCAS1 CCL4 COL6A1 CREM CSTA CTSE CXCL8 DDX19B EIF3F EVL GADD45B GALE GLCCI1 GPA33 HPS1 IL1RN KLK7 LAMA3 MTURN MUCL3 NDUFB2 PLAAT2 POU2AF1 RAB27A REG1A RPL7A RPS28 S100A6 SDC1 SEMA3B SLC30A5 SMPDL3A TCN1 TM4SF4 TMED9 TTYH3 TXNL4A UBE2C UBXN6 VDAC2 ZSWIM8

Column: 41419_2024_6885_MOESM1_ESM.pdf-390-TSC22D3
Genes (46): ACAP1 ALKBH5 ANKRD36C ANKRD37 APOBEC3C ATP2A3 ATP5MK CD24 CD3E CD52 CDKN1A CINP COXFA4 DDX60 DERL3 ELL2 GABARAP GMFG GPX2 HLA-C JCHAIN LSP1 LYZ MINDY1 MRPL23 NDUFB11 NMRK1 PDCD4 PRR13 PSAP RASSF6 RHOC RHOH RPL35A RPL37 RPS14 SI SLC26A3 SLC28A2 SMIM31 TLE5 TRANK1 UBD UCP2 UQCR10 UQCRQ

Column: 41419_2024_6885_MOESM1_ESM.pdf-391-LAPTM5
Genes (46): ADH1C AGR3 ALDH3A1 ALDOB ANPEP APOB APOC3 APOL1 APRT ARHGDIB ARPC3 BLOC1S1 BSG CA2 CD37 CD3D CORO1A CRIP1 CYB5A EDF1 FYB1 HCST IL23A LIMA1 LIMCH1 LIME1 MAP2K3 MDK MMP7 MPP1 MT1G MUC6 NCOR2 PFN1 POLR2L PSMB10 RPL14 RPL3 RPS3A SELENBP1 TESC TMEM98 TSPAN1 YPEL5 ZNF276 ZNF331

Column: 41419_2024_6885_MOESM1_ESM.pdf-392-CDHR2
Genes (48): ACAP3 ACTB ATP5MJ B3GALT5 BICDL2 CACFD1 CAPN9 CCL4L2 CD59 CDHR5 CLEC2B CNDP2 COX7C CXCR4 DUOX2 EEF2 EFHD2 FAM193B GUK1 HPGD IL32 ITM2B JTB LCK MEP1A MMP28 MT2A MX1 MYO15B MZB1 NDUFA11 PDE4B PFDN5 PIM2 PLAAT4 PPA1 PRSS23 PTPRC RGS1 RPLP2 SAMSN1 SEPTIN1 SERPINB1 SLC1A1 SRGN TMA7 TRIM22 UBL5

Column: 41419_2024_6885_MOESM1_ESM.pdf-393-UBA7
Genes (38): ALPI ARL6IP4 ATP5MC2 ATP5PO BASP1 C1QTNF12 CLEC2D CLTB CRYBG1 CXCL17 CYSTM1 CYTIP GAPDH GMIP KLF2 LBH LGALS9 MSN MT1E MUC1 NACA NDUFS6 OST4 PGAM1 PTK2B RACK1 SCNN1A SLC27A3 SLC2A3 SMAP2 SMIM22 SRP14 TFF3 TM4SF20 TMEM59 UQCRB VILL VIM
